Source: Rummagene, which extracts columns of genes from supplementary tables. Genes are given as human symbols even where the study used another organism, and not in the table's order.

Genes (21): B2M, CD14, CD19, CD27, CD28, CD38, CD4, CD7, CD8A, CXCR5, ENTPD1, GZMB, IL3RA, ITGAE, KLRB1, NCAM1, PECAM1, PTPRC, TBX21, THBD, TIGIT
Column: BLOODA_ADV-2025-015976-mmc1.pdf-0-Antigen

Genes (7): C3, C4A, C5, C7, C9, PLAC8, SUPT20H
Column: BLOODA_ADV-2025-015976-mmc1.pdf-3-Control

Paper: PMC12494840
